Paper: PMC12327644
Gene lists read by software from the paper's tables and supplementary files (Rummagene). Names were converted to human gene symbols, whatever the organism studied; row order is not kept.

Column: pgen.1011783.s025.xlsx-S6_Table-Ensembl_Gene_ID
Genes (166): AARSD1, ABHD16B, ACTN1, ADCY5, ANK1, ANKH, APOC1, APOC4, APOE, APOM, ARAP1, ARL4D, ASCL2, ATP6V0A1, BAG6, BCAR1, BCL2, BMP8A, BMP8B, BRCA1, C11orf21, C12orf43, C6orf47, CAP1, CARD9, CAVIN1, CCND2, CDC123, CDKAL1, CDKN2A, CDKN2B, CELF1, CEP68, CLEC18A, CMIP, COASY, COBLL1, COL9A2, CSNK2B, CTRB1, CTRB2, CTXN1, CYP2R1, DGAT1, DHX8, DNLZ, DNMT3A, DTNB, EML2, ESYT3, ETV4, EXO5, EXT1, EYA2, FAF1, FBXL6, FTO, GCKR, GIN1, GIPR, GJA9, GPANK1, GPSM1, HEYL, HMGA2, HNF1A, HSD17B1, HSF1, IFI35, IGF2BP1, IGF2BP2, IP6K1, JAZF1, KCNQ1, KLHL42, LRRC8E, LY6G5B, LY6G5C, MACF1, MACIR, MAD1L1, MANSC4, MAP2K7, MBNL1, MFSD2A, MLX, MRAS, MRPS35, MSRB3, MTNR1B, MYCBP, MYCL, NAGLU, NBR1, NDFIP2, NFAT5, NKX6-3, NME9, NOTCH2, OASL, OXCT2, PABPC4, PAM, PDE3B, PLEKHH2, PLEKHH3, PPARG, PPIE, PPIP5K2, PPP2R2C, PPT1, PROX1, PRRC2A, PSMC3IP, PTGES3L, PTGES3L-AARSD1, RAB1A, RAPSN, RASGRP1, RBM26, RBM5, RBM6, RETREG3, RHBDL2, RLF, RND2, RPL27, RRAGC, RREB1, RUNDC1, SLC30A8, SLC52A2, SLCO4C1, SLCO6A1, SNAPC2, SNAPC4, SNRPD2, SPRED2, SSR1, STARD10, TCF7L2, TFAP2B, TH, THADA, TIGAR, TIMM44, TLE1, TMCO2, TMEM106A, TOMM40, TPD52L2, TRIT1, TUBG1, TUBG2, UBE2E2, UBE3C, VAT1, WFS1, WWP2, ZBTB46, ZC3H4, ZFP69, ZFP69B, ZMIZ1, ZMPSTE24, ZNF684

Column: pgen.1011783.s025.xlsx-S6_Table-Symbol
Genes (169): AARSD1, ABHD16B, ACTN1, ADCY5, ANK1, ANKH, APOC1, APOC4, APOE, APOM, ARAP1, ARL4D, ASCL2, ATP6V0A1, BAG6, BCAR1, BCL2, BMP8A, BMP8B, BRCA1, C11orf21, C12orf43, C6orf47, CAP1, CARD9, CATSPERQ, CAVIN1, CCND2, CDC123, CDKAL1, CDKN2A, CDKN2B, CELF1, CEP68, CLEC18A, CMIP, COASY, COBLL1, COL9A2, CSNK2B, CTRB1, CTRB2, CTXN1, CYP2R1, DGAT1, DHX8, DNLZ, DNMT3A, DTNB, EML2, ESYT3, ETV4, EXO5, EXT1, EYA2, FAF1, FBXL6, FTO, GCKR, GIN1, GIPR, GJA9, GPANK1, GPSM1, HEYL, HMGA2, HNF1A, HNF1B, HSD17B1, HSF1, IFI35, IGF2BP1, IGF2BP2, IP6K1, JAZF1, KCNQ1, KLHL42, LRRC8E, LY6G5B, LY6G5C, MACF1, MACIR, MAD1L1, MANSC4, MAP2K7, MBNL1, MFSD2A, MLX, MRAS, MRPS35, MSRB3, MTNR1B, MYCBP, MYCL, NAGLU, NBR1, NDFIP2, NFAT5, NKX6-3, NME9, NOTCH2, OASL, OXCT2, PABPC4, PAM, PDE3B, PLEKHH2, PLEKHH3, PPARG, PPIE, PPIP5K2, PPP2R2C, PPT1, PROX1, PRRC2A, PSMC3IP, PTGES3L, PTGES3L-AARSD1, RAB1A, RAPSN, RASGRP1, RBM26, RBM5, RBM6, RETREG3, RHBDL2, RLF, RND2, RPL27, RRAGC, RREB1, RUNDC1, SCRT1, SLC30A8, SLC52A2, SLCO4C1, SLCO6A1, SNAPC2, SNAPC4, SNRPD2, SPRED2, SSR1, STARD10, TCF7L2, TFAP2B, TH, THADA, TIGAR, TIMM44, TLE1, TMCO2, TMEM106A, TOMM40, TPD52L2, TRIT1, TUBG1, TUBG2, UBE2E2, UBE3C, VAT1, WFS1, WWP2, ZBTB46, ZC3H4, ZFP69, ZFP69B, ZMIZ1, ZMPSTE24, ZNF684
